Source: Rummagene, which extracts columns of genes from supplementary tables. Genes are given as human symbols even where the study used another organism, and not in the table's order.

Genes (13): ABCC2, ABCG2, CYP1B1, CYP2C19, ERCC1, ERCC2, GSTM1, GSTP1, GSTT1, MTHFR, SLC22A16, TP53, XRCC1
Column: oncotarget-07-66790.nxml--Category
Caption: Polymerase and EURx (Perpetual Taq Polymerase) were used. Genotyping of polymorphic variants in ABCB1 (rs1045**6**)  Genotyping methodstransportersABCC2ABCG2SLC22A16drugs metabolizersMTHFRGSTT1GSTM1GSTP1CYP1B1CYP2C195-FU targetDNA repairERCC1ERCC2XRCC1TP53

Paper: PMC5341838
